Paper: PMC11222159
Source: Rummagene, which extracts columns of genes from supplementary tables. Genes are given as human symbols even where the study used another organism, and not in the table's order.

Column: 41564_2024_1713_MOESM3_ESM.xlsx-Supplementary_Table_1-Unnamed_2
Genes (335): ATP2A2, SHROOM4, KCNA7, KCTD3, KCNJ9, BEST4, KCNK10, SCNN1A, RYR3, ATP1A4, SCN1B, TMC6, MCOLN1, KCNQ5, CHRNA4, KCNJ1, CACNA1S, CHRNA5, SCN8A, VDAC2, GABRA3, CLCA2, TRPV6, KCNK16, KCND2, ATP2C2, CHRNA6, KCNAB2, KCNK1, TRPM3, KCNMA1, KCNV1, ASIC4, GLRA1, ITPR2, GABRD, KCNK15, CATSPER4, ITPR3, KCNN1, TMC4, SCNN1D, CACNB1, KCNB1, CACNA1D, P2RX4, SCN4B, CLIC4, P2RX5, SCN10A, HCN4, TMC5, KCNC2, TRPM2, ASIC3, KCNJ10, KCNB2, GRIK2, KCNK18, KCNA3, KCNH4, SHROOM2, KCNQ1, ASIC2, PKD2L1, GRIA3, P2RX7, GRIN2C, KCTD9, CNGB1, GRIK4, TRPA1, TRPC6, TRPV5, SLC9C1, KCNJ5, ATP6V1B1, SCN5A, CACNA2D4, CHRNA3, CLCN6, ATP1A2, SCNN1G, KCNQ2, CHRFAM7A, CNGA4, TAS1R3, KCNH1, HTR3E, CHRNA9, CACNG3, MCOLN3, TRPC5, TRPV4, TMC7, KCNN4, GRIN2A, CLIC6, HCN3, KCNE2, NUP42, HCN2, KCNJ12, KCNK4, KCTD2, CACHD1, ATP2B1, TRPM5, GABRA5, KCNJ3, CACNA1E, KCNT1, CLIC2, KCNK6, CATSPER1, ATP5F1B, SCN4A, KCNAB1, ATP2B3, LENG9, ATP2B2, KCNH6, KCNJ6, KCNQ3, TRPV3, MCOLN2, CLIC1, ATP2A3, GRIN3A, GABRB3, TMC8, TRPC7, CLCN5, GABRP, P2RX1, KCNA4, TRPM8, TTYH3, CHRNB1, KCNC1, HCN1, TPCN2, CACNG8, TRPC3, KCNE5, GABRA4, KCNJ8, GABRR3, P2RX2, KCNK13, ATP13A4, CACNG4, TMC3, GABRE, CACNA2D1, GABRA6, KCNC4, GLRA3, CLCN4, GRIN3B, TTYH2, NALCN, CACNG2, KCNA5, CACNA1C, KCNC3, KCNJ14, SCN2A, ATP4A, ATP6V1B2, KCNAB3, KCNV2, GLRA2, CATSPER2, VDAC3, KCNE3, KCNH2, CHRNA10, GRIA1, ATP2C1, CACNA2D3, GRIK1, CHRNG, CHRND, CLCN7, KCNJ15, KCNJ13, CLCN2, GRIA2, CLCNKA, GABRA1, TRPM4, CACNA1I, SHROOM1, VDAC1, GRID2, CFTR, ATP6V1A, ATP1A1, CHRNE, GABRG3, CACNA1H, SCNN1B, ASIC5, KCNK17, P2RX3, TRPM1, GABRB1, KCNT2, KCNK7, FXYD6, KCNK3, TTYH1, KCNN2, KCNH5, ATP7B, KCNMB1, ATP13A1, ATP1A3, CLCNKB, GRIK3, GRIA4, CHRNB4, KCNK12, GABRQ, ATP13A5, ATP2B4, ATP7A, GRIN1, TRPM6, TRPC1, GRIN2B, TRPV2, KCNK5, KCNQ4, KCNK2, KCNN3, CLCN1, ATP2A1, TMC2, FXYD1, HTR3D, KCNA1, ATP12A, KCNA6, HTR3C, CLIC5, GABRA2, ATP13A2, HTR3B, GABRB2, KCNK9, CACNB4, KCNH7, KCNMB4, FXYD4, KCTD17, CLIC3, KCND3, SCN7A, KCNG2, PKD2, CLCN3, KCNJ4, RYR2, KCNG1, GABRR1, KCNA2, GRIK5, SCN3A, KCND1, CLCA1, CNGA2, KCNE1, CNGA3, SCN11A, CHRNA2, FXYD3, SHKBP1, KCTD5, CHRNB3, TRPC4, ASIC1, TAS1R1, KCNG4, RYR1, GRID1, CACNB3, CACNG5, CHRNA7, HTR3A, SCN1A, GABRR2, BEST2, PKD2L2, CACNA1F, FXYD7, GABRG1, KCNG3, KCNMB3, GABRG2, TRPV1, BEST1, GRIN2D, ITPR1, KCNA10, KCNH3, CHRNA1, TRPM7, CACNA1B, CACNA1A, TMC1, CNGB3, TPCN1, P2RX6, CACNG7, KCNMB2, PKDREJ, SCN9A, CACNA2D2, BEST3, SCN3B, KCNF1, KCNJ11, GLRB, KCNJ2, CNGA1, CHRNB2, KCNH8, CACNB2, CATSPER3, CACNA1G, SCN2B, CLCA4, KCNJ16

Column: 41564_2024_1713_MOESM3_ESM.xlsx-Supplementary_Table_2-Unnamed_1
Genes (47): KCNG2, CACNG7, SCN8A, CLTC, KCNMB4, TRPM4, CHRNA1, CACNA1C, ADCY5, GRIN3A, CAV1, NUP42, PKD2L1, KCNK18, KCTD5, CPNE9, ATP6V1B2, CATSPER3, KCNJ4, KCNA4, CACNB1, MCOLN3, KCNK13, RAC1, KCNG4, KCTD9, NTSR2, KCNMB1, ATP1A1, CACNG2, SCN4A, KCNJ6, RYR2, KCNK17, LENG9, MPDZ, GRIN3B, KCTD17, HTR3D, KCNMA1, GABRA5, ITPR1, KCNE2, ATP13A4, KCNQ4, CACNB3, GAPDH

Column: 41564_2024_1713_MOESM4_ESM.xlsx-Fig_1a-Unnamed_0
Genes (16): KCNMB4, KCNMA1, KCTD9, KCNG4, KCTD17, KCNK13, KCNK18, KCNG2, KCNE2, KCNK17, KCNA4, KCNMB1, KCTD5, KCNJ4, KCNJ6, KCNQ4

Column: 41564_2024_1713_MOESM5_ESM.xlsx-Fig_2a-Gene
Genes (5): SCN8A, ADCY5, GABRA5, NTSR2, MPDZ

Column: 41564_2024_1713_MOESM11_ESM.xlsx-Extended_Data_Fig_1b-Unnamed_0
Genes (21): ITPR1, HTR3D, ATP13A4, CACNB3, ATP1A1, PKD2L1, ATP6V1B2, CACNG2, CACNG7, CACNB1, MCOLN3, SCN4A, RYR2, GRIN3B, CHRNA1, TRPM4, CACNA1C, LENG9, CATSPER3, GRIN3A, NUP42
